Gene lists read by software from the paper's tables and supplementary files (Rummagene). Names were converted to human gene symbols, whatever the organism studied; row order is not kept.

Genes (496): RNF181, HYOU1, UBA52, PROCA1, USP15, ESS2, MAP2, HAUS6, ELP6, KLHL25, ZNF511, ATP5F1D, EPHX1, UBE2S, DLL4, PROM2, CDR2L, DDIAS, GPR107, RPS6KA4, SMG9, TMEM223, ZNF70, MVB12B, CIAO3, NANS, WDR89, ZNF726, GET4, FCSK, ZNF74, KRT19, ZSCAN2, TUBGCP6, AGFG2, NCBP3, SACK1E, ZNF219, ADCY3, ELK4, DBNL, FRMD3, SMKR1, ADAM15, ARHGAP21, JMJD8, WEE1, ATP13A1, DECR2, ELOVL1, ATP2A3, BPGM, ZNF586, PREB, MTIF2, TRIM45, PUF60, SLC25A1, MDN1, DCP2, GCHFR, SRF, ZNF707, TMEM120A, TAOK2, MGAT5B, TAPBP, TXLNA, SDHAF1, CHAC1, DUSP4, DRAM1, DCAF4, PDRG1, RASL11A, EIF3G, PRDX3, FIS1, RAB25, GARNL3, BMI1, ENDOG, LRPAP1, CEP68, C9orf50, FAM3A, MTG1, GPT2, DHX16, CPT2, PHKA2, CPT1A, CHD8, SNX9, CTNNBIP1, TKFC, RNASEH2C, MRPS21, TPM1, DPH1, ALDH7A1, LDB1, GRINA, NCOA2, POLL, DMWD, CEP76, SLC35H1, UBE2Q1, RABIF, ZNF331, ZFYVE27, CDK2AP1, SACK1D, ENGASE, PCM1, RPL35A, RBM15B, EDC4, TLCD3A, CTU1, NDUFAB1, AACS, SEC61A1, TOR1B, PYCR3, XYLB, MSX2, NR2C2AP, RILP, IL17RE, SMPD3, CNOT6, FBXO43, UBL4A, COMMD4, KIF27, MFN2, ESYT3, ZNF79, TBC1D13, NOD1, RGS6, PSMC4, CYTH1, DRG2, MOSMO, ADPRS, GGTA1, SUMO3, ZNF296, SLC10A3, GFOD2, SERPINA1, CLN3, CDC42EP4, LIAT1, FDPS, LMAN2, TRAP1, WDR31, USP1, AURKAIP1, XYLT2, CDC42EP1, KRTCAP3, STEAP3, SNX6, GRAMD1A, TMCO4, SCRN2, HM13, ABHD11, MTSS2, MRPL58, NELFB, NUCKS1, XTBD1, MANEAL, LHPP, KDM4A, ZNF792, KIAA2013, KLRG2, SYNGR2, RPL10A, AVPI1, H6PD, MYO18A, PLD6, COX6B1, ATP6V0A2, TSPYL5, RPS6KL1, SPPL3, CEP112, ELL, STOML2, SNRPC, ACYP1, PPP1R15B, NIN, DLX4, TANC1, SORT1, SART1, PPIF, DUSP1, MXD3, RAPGEF1, MADCAM1, DVL2, BICRA, METRN, URM1, FAM50B, SLC16A13, CUL7, PABPC4, TNFRSF18, CAMLG, XPNPEP1, CCDC170, LETMD1, ZNF823, DNLZ, DHPS, MAP2K3, FBXL14, C11orf24, PRDX2, MAP3K1, QTRT1, SNX3, TKT, NUDT8, DUSP22, N4BP2L1, MRPS25, GFRA1, MARS2, UAP1L1, ARHGAP10, REXO4, BRI3BP, LAMB2, UNC119, DNAJB14, NINL, RAB40B, NHLRC1, YJU2, PPOX, ANKRD26, TTF1, OAS3, RPL7L1, SCAMP3, SRXN1, FAM53B, LDLRAP1, PSMC3, TELO2, FADD, LRRN2, TXN, UNC45A, CSNK1D, MACROD1, CALR, STT3B, RALGPS1, PPIA, FZD1, DEF8, HBEGF, XPO1, COX5A, CDCA4, NUBP1, ZNF14, GPS2, FLNA, ID2, CEP85, PCCB, CNNM1, MCIDAS, PRR14, ARRDC2, SLC9A2, PAXX, SERPINB1, RFX1, KRT80, B3GALT4, PHF21A, SLC26A6, KLHDC1, PHACTR4, GPR135, RAP1B, SFN, JOSD2, PXDN, RBPMS2, YIF1A, ZNF250, SEC24C, THNSL2, ARHGAP39, GSS, ZG16B, ZNF805, BTBD9, KLF6, YIPF3, SLC38A10, LARS1, ARMC9, DPM3, MTERF4, ANKMY1, G6PD, BRAT1, SLC44A1, RSAD1, TALDO1, UBAC1, RELT, CPLANE2, CYB561D1, IQCE, MKI67, DPAGT1, SERPINH1, TNFSF13, JUNB, DDX3X, MUS81, SOAT1, DENND4B, ZNF672, NUDT18, SDSL, ECHDC3, LYPD6, PLEKHF2, ZDHHC4, PITRM1, FAM168A, GNA14, COPG1, FHOD1, AP1G2, ZNF76, SULT1A1, CHMP6, CLASRP, S100A14, ALG6, NAPA, HDHD3, CYBC1, INTS5, AIFM2, RRP1, RNF38, MYBBP1A, SOWAHB, SOCS1, MTURN, PSCA, SOCS7, E4F1, HLA-E, ST14, SLC12A7, ZNF394, KLHL24, PCGF3, ABL2, ABCB6, ECSIT, DDOST, GANAB, AXIN1, SRM, BNIP3, RNASEH2A, MNMIP1, LRRC75B, MAPK1, ZER1, TRA2A, PDSS1, PRPF3, NMNAT3, ASAP1, PPP1CA, ATG4D, WSB2, HAT1, SCAPER, CRACDL, PDCL3, KAT5, LSM2, NUDT16L1, JMJD4, POGK, TMEM214, ZNF329, AEN, RPN1, FBXW9, TMC4, NCOR2, MRTFB, TCTN2, GLRX3, TIMM13, TUSC2, GINS1, IFT52, MYL6B, ZNF789, CAMK1, TBC1D10A, DPP7, FAAH, RNF223, ZBTB9, SFXN4, EPS15L1, ZFAT, NPRL3, CSTB, POLG2, ANTKMT, AGPAT2, DENND2D, RELL1, SLC35C1, PDXK, ATP13A2, USP19, CYC1, DPM2, FUS, MEIG1, PARP14, CAPN9, TLN2, MAP6D1, RPL18A, SEMA6C, MTHFSD, GABARAPL2, TMEM268, BTN2A1, APEH, SPAG4, CYBA, TRAK1, CANT1, SNAPIN, SLC26A1, SIVA1, CAMK2D, VPS28, IQGAP1, GATD3, POMT1, NOM1, COG1, GSC, IFT54, MLLT10, LTBP2, EVPL, PFKFB3, IL4R, CLBA1, ZSCAN22, JADE3, UNC119B, OSBPL11, PFDN5, ILF2, FANCG, BRD4, PLEKHG3, ESPL1, LPCAT1, LCN12
Column: supp_gr.228809.117_Supplemental_Table_S3.xlsx-Table_S3F-Unnamed_3
Caption: Supplemental Material

Genes (647): PSMB7, SENP5, CDC27, RPLP1, UBE2N, U2AF1, UGP2, UBE2A, ZNF146, BRMS1, TMEM231, ISCA1, RDH14, TMEM245, RCBTB2, PEX6, FBXO21, GALC, CNPY3, SLC16A14, SELENOS, GNA12, PHF3, SLC30A5, PHYKPL, ARMH3, RANBP17, LRRC37A3, NUDCD3, CDV3, IRF5, ANKRD40, HSPA4, EIF2AK2, ANKAR, TM9SF3, FAM20B, CEBPG, FBXL17, RPL21, LSM10, IFT70A, CRCP, ZNF282, ZNF354B, LYSMD1, VEZF1, XPO4, CCDC174, VMA21, UBE2J1, CBFB, ARPC1A, TMEM185B, MACIR, ZNF572, FAM133B, TSEN2, QNG1, G6PC3, CUL5, TCERG1, GRSF1, AP4E1, RABEPK, TACO1, ZNF771, ZFAND6, PACS2, EAPP, ADAR, TRPV3, MOB1A, FBXO4, STXBP3, TRPC4AP, SESTD1, RNF7, PTPN4, VANGL1, TCEA1, NIT2, VAPB, ADCK1, NAA20, DHRS13, PDCD2, CCNL1, UBTD2, RC3H2, SNX14, FBXW11, VRK1, SETMAR, DIP2C, MON2, CLPX, FOXJ2, KLHL35, EEF1AKMT1, POLQ, PCDH12, SETX, ACTR2, JAGN1, PEX7, RBM39, AFG3L2, TNFRSF1A, PAK2, SNX18, TMEM178B, TARS3, C1orf56, MTMR12, WDR43, ZNF410, OTUD7B, FEM1C, ZNF837, NUP42, CNOT4, CD276, ACOT4, HDGFL3, RPL15, EP400, ETAA1, WDSUB1, ESD, DHRS4, GOLGA5, CHCHD5, CRTAP, SGK3, REX1BD, SNRNP70, WWOX, TTLL4, TRANK1, METTL2A, PDE12, ZBTB6, KDF1, B4GALT7, THBD, ZNF639, ITPKA, MTFMT, EXOC6B, RPS15A, MRPS26, EBAG9, TMED4, ERO1A, TTLL11, EXOSC6, TMF1, WNK1, IFT38, ATL2, ZNF500, UPF1, MCUR1, NSMCE4A, XXYLT1, REEP3, MTCH2, CDC25A, HGSNAT, SNRPE, KIAA1191, RPS27L, RPS19, ZNF746, PHC3, C7orf25, SYNE2, TXNRD3, NFYA, RPP21, UBR3, BCL2L2-PABPN1, PCGF6, CEP78, DLST, DYNC1H1, RBM17, FAM91A1, LEMD3, C8orf33, PEX2, KBTBD7, PSMC1, DGKA, HENMT1, HAPSTR1, ZDHHC7, BIRC6, ACER3, SLC25A3, SPTSSB, CMPK1, REPS1, CAP1, SPRYD3, NSMAF, MRPL4, RPS6KB2, ANKRD52, ZNF783, ANKRD46, WDR33, AQP11, PSKH1, RPS7, YEATS4, WDR45B, NFU1, RNF216, TARDBP, CTPS2, CMTM4, METTL17, ZSWIM8, CNIH1, PSMD14, RWDD1, YTHDF2, ERCC3, TMEM131, ATIC, ASAP2, MDM4, NAP1L1, SKP1, UBE3A, SPATS2, SPPL2A, SLC25A38, POLM, RIMOC1, MAML1, SDR42E1, RNF103, DUS1L, ZNF180, MCUB, TEX22, TICRR, RNF130, SNRPG, CFLAR, SYPL1, NOTCH2, TCAF1, CCNB1, ZFR, PM20D2, TRA2B, TMEM237, PCYT1A, MLYCD, DDX41, ZXDC, NGRN, EYA2, TRAFD1, PSMB2, SPAST, NUDT17, MCM6, CHLSN, AP2S1, MRPL24, PTPN9, NAA25, CCDC117, MAPK14, RXYLT1, CSRNP2, KIAA1671, RPTOR, MYO5C, SYF2, SLTM, MTG2, CAPNS1, EIF2S2, TMED10, SLC22A15, CRYL1, NUDT3, CENPV, PIGH, FANCI, VPS4A, EAF1, THAP3, MED9, PRELID3A, LRRC47, KDM3B, CC2D1B, TBC1D12, ZC3H14, NAA16, POLR3E, RASA2, ACAD11, NRDE2, RCN2, PPP6C, RPL22L1, ACBD6, TAMM41, BIRC5, OAT, KHDC4, EXD2, ATP6V1H, NRAS, DENND4C, XRN2, TYSND1, DENND1B, HACD3, PWP1, VPS45, SKIC8, FNBP4, TENT2, ZMAT3, RANBP2, CHCHD6, ZNF32, DENND1A, DSTYK, LONP2, SEC11A, NCOA5, RRAGA, TMEM115, WDR73, NME6, PSEN1, METTL5, ITSN2, NT5C3A, XIAP, ABCB10, PIK3C2B, BAZ1B, FBF1, GCFC2, C19orf12, EIF3A, EIF4H, UBE2C, MTHFS, PSMB4, CRPPA, XRCC2, NUP210, ZNF335, PARP6, SHROOM1, ZNF148, BLVRA, THAP11, TFDP2, GOLGB1, ZNF517, PDIK1L, PPIG, MED10, LDAH, USP14, C10orf143, CPSF6, TADA1, ZNF337, WHAMM, PINK1, BRD1, DRG1, ACSL3, OLA1, MRS2, GLG1, TOR2A, ZFP36L1, ATP6V1G1, MUL1, ATXN10, DENR, ADIPOR1, DPH7, KCTD3, EXOSC2, SPINDOC, FAM234A, ATP5F1E, HINT3, BDP1, NIPAL2, PRRC2C, YWHAQ, TRIM4, POLE4, TM2D3, TMEM183A, RAC1, KRCC1, TGFBRAP1, CGAS, B4GALT5, ATL3, DPY19L4, RNF146, LATS1, GTF3A, SPIDR, MIS18BP1, SOCS6, DOK1, CMYA5, TOGARAM1, WRNIP1, FAM168B, CUEDC2, SNX4, CHPF2, HSPA9, FASTKD4, PCBD2, PSMD12, RBAK, GK5, LTV1, PHB2, THAP2, LAMTOR5, NCOA4, UQCRC2, KPNA1, CRTC2, RCE1, ZNF253, PA2G4, ZNF287, FHIP2A, CYP20A1, TANGO6, AHCTF1, HNRNPM, DIS3L2, BCDIN3D, SCYL1, ZNF48, GOLGA3, NDFIP1, ZNF267, ZKSCAN1, RBSN, EIF2D, PDCD7, ZNF518A, EDC3, KPNA6, TMEM41A, BAG3, LEMD2, SLC25A36, MCCC2, RP9, PSMC6, ZNF354C, CCNJ, NBPF15, PITPNA, DNM1L, SIRT1, SEC13, RIF1, PCTP, ZNF862, MKRN1, NAXD, CPLANE1, STAU1, SNTB2, RNF169, CALCOCO2, TMEM65, IDNK, ZSCAN25, RHOB, DHX9, PRPF8, MARK2, SOX13, RAD54B, C8orf76, CAB39, MAVS, CDK17, VPS13D, GTF3C3, SUMF1, LTO1, PSMA4, SFPQ, METTL3, CCDC97, SLC35F5, INPP4A, GRHPR, FAM8A1, MLH3, MON1A, HPS6, SCAMP2, AMIGO1, MAGEF1, NAXE, TNIP2, DEPDC1B, YWHAE, CCNT1, GTF3C6, NF2, TIMELESS, ABT1, ZFAND5, DYNC1I2, USP47, GLUL, EEA1, PUS7, UBE2Q2, EIF2AK4, UBXN4, INPP5E, KLHDC2, PCNX1, POLR1B, MSH2, TRIM24, MYNN, URGCP-MRPS24, DEK, HNRNPAB, PUM1, PEX39, COPS3, LENG9, POLR3B, GATAD1, TBL2, GNG10, INTS2, USP4, ATP6V0E1, DHX30, CEP15, SLC9A8, FAIM, SLC71A1, SNRPD1, KPNA2, GCH1, CRTC3, FUCA2, ZC3HAV1L, MTA2, GLE1, RAB18, KLHDC4, ARF5, ATG10, TCHP, TBK1, BLOC1S4, HDDC2, DNAJC11, IWS1, FAM219B, USP3, MRPS15, ZNF12, ZNF629, MICU2, AMBRA1, GLO1, MRPL19, RNF6, PTGES3, COPS6, CNIH4, YPEL5, NGDN, RUFY2, NFYB, CLNS1A, QRICH1, SUSD6, ZBTB43, HMGXB4, ILKAP, KDM5C, RBM6, TRDMT1, IDE, ERAP1, GMPS, RPL14, ZNF91, EEF2K, RAB7A, SPAG9, MARK3, ZNF428, OTUD1, ACAP2, ETF1, THEM4, AHCYL1, CUL3, DPF2, SMARCC1, PRDM5, KDM8, NOL11, FKBP9, POM121, GPN2, DNPH1, BLTP3A, POLR2D, BPNT2, TBC1D30, STAT5B, PHTF1, TFRC, SLC25A13, ZCCHC8
Column: supp_gr.228809.117_Supplemental_Table_S3.xlsx-Table_S3F-Unnamed_4
Caption: Supplemental Material

Genes (1135): STYX, FBXO6, OGFRL1, NDUFB7, PLK3, MDM2, PHAF1, ZNF714, PERP, SPRYD7, UHRF2, NENF, MTF2, UBLCP1, RASEF, NBEA, RTTN, FBXO36, NAT10, CKAP2, LIN54, CNOT1, ASB13, GFM1, NOPCHAP1, PIK3R1, AATF, POMZP3, SPEF2, RPE, ZUP1, PDCD2L, HSD17B4, FUCA1, CCZ1B, DEDD, ZNF239, CYCS, HSPA4L, MND1, PREP, MRPL3, C6orf62, ZNF791, DNAJC1, SMPDL3A, ECHDC1, MED30, SH3RF1, TRAIP, LARS2, PDPK1, RSPH3, SIK2, RFXAP, GMNN, GIT2, ABHD17A, PARK7, INCENP, TMEM41B, ZBTB17, IPO7, ZBTB24, PHF11, ARGLU1, MARVELD2, STK26, GRPEL1, IMPACT, MOB1B, EFR3A, GTPBP1, OSBPL8, NOB1, KLHDC9, ELOVL7, TCTN3, USP31, INTS10, TUBGCP3, NDUFS7, ETV3, EIF2B2, TBCD, SGF29, SGPP1, MRPL23, CDK1, NDUFA10, KANSL2, ABRAXAS2, RNF24, ANXA7, C5orf24, EID2, MGST3, SFT2D2, OCIAD2, MTPN, BSDC1, PRMT2, FYRD1, KDM4B, FGD4, MRFAP1L1, SACK1B, ZNF678, CFAP36, ZNF738, CNTRL, DKC1, DUSP16, CALU, ABCD3, CRKL, HROB, FAM110B, CTNNAL1, CMAS, EIF1, ASH2L, AGO4, PPTC7, DCP1A, C1orf159, MRPL22, USP25, PHF14, UNC5B, CD302, HUWE1, CTBS, SLC35D1, NAPEPLD, CCSER1, USP28, GPHRB, NRDC, ZNF708, ROCK1, SERINC3, PPP1CB, FBXL4, DESI2, ATP9B, MAP3K14, PJA2, FBXO25, ARMC2, PRXL2C, MINDY3, RAPH1, KDM1A, PSMA5, INSYN2A, LAMP1, CUL2, FNDC3A, KATNAL2, ZNF562, RAB9A, PSMD3, ATRX, DCDC2, MAP9, PDE6D, FAM199X, POGLUT3, ADGRG6, TREX2, VAMP3, TMEM87B, HPF1, PPIL1, PRR14L, SRSF12, MEAF6, KCTD5, PWWP2A, UGGT1, MFN1, ZNF670, NBPF3, NEDD1, SUMO2, DCTN4, RRP36, TRAPPC3, CDS1, UBIAD1, SACK1F, LAMTOR3, ZKSCAN8, MSMO1, ELMOD2, ZNF317, APCDD1, LMO4, SLC71A2, CNOT3, DCUN1D5, NCOA6, KANSL1, DMTN, ZNF266, TFDP1, GPATCH2L, TFAM, WWP2, FMNL2, ZNF433, ADSL, CCNI, ERLEC1, RABGEF1, INSR, ITGAV, ARL6, VWA8, CASP8AP2, TUT7, BOD1, PPP1R36, FAM204A, ADGRA3, ZNF224, TBC1D15, PTAR1, MRPL33, SDE2, AKAP9, FOXRED2, ASAH2B, PPP2R1B, CDC73, BCKDK, GNPDA1, USE1, CNOT10, PPP6R3, RTL8B, AKIRIN1, SMAP1, SRSF4, SUMF2, PLEKHA5, PHKA1, KATNAL1, DTNB, TJAP1, BARX2, METTL2B, UBXN2B, DIP2B, AKAP7, PSMD1, CHEK1, MTRES1, CLTA, RFC1, CPAP, RABEP1, SHPRH, RNF19B, ZNF107, SMIM26, DPP8, COX17, RAB11FIP1, UGGT2, COPRS, STRN, NDUFAF4, TARBP1, PRDX6, RAPGEF6, GEMIN8, ZNF484, MCAT, CPD, TRIM68, DDX18, RAB21, ZNF318, PNPLA4, TM9SF4, CDK7, MUC5AC, CAT, ATG4C, CCAR1, SEC22B, GPATCH8, VDAC3, SLC46A3, PMPCB, VKORC1L1, PIGC, CENPC, TMEM106B, EIF5A2, CNGA1, DIAPH3, POFUT3, SUPT3H, DERA, YPEL1, ATRN, PMM1, TMPRSS6, GOSR1, PHF20L1, TSR2, ACTR10, IBTK, PPP5C, PIGU, SLC35D2, CCDC102A, NAA38, PRPS2, POMGNT2, IGF2R, HEMK2, DYNLT1, SAT2, TAF5, YTHDC1, SRP9, PGRMC1, CGRRF1, SNRPB, CD55, DDI2, DTNA, ZCCHC7, ZFYVE9, STEAP1, ZNF619, IFRD1, FZD3, CCNB1IP1, NDUFS4, TTC33, FYCO1, OSCP1, NSUN7, TMEM170B, YBX3, ZNF138, TBC1D7, ZNF519, MRPS33, CDK5RAP1, ARMC1, MAP4, SRSF6, CC2D2B, CHCHD2, ATP11A, ZDHHC20, CCNA2, ZNF669, HTATSF1, PPP4R2, MEGF8, VPS4B, TUBGCP5, CREBL2, CD99L2, RAD18, CFAP61, TNRC6A, SH3D19, MYDGF, TRMT10B, SCCPDH, SUPV3L1, TIGAR, ITCH, MOGS, YARS2, ZNF18, ZNF160, PXK, PHF6, NFX1, ZBTB26, ZNF507, CLSPN, ZC2HC1A, RIOX2, LYRM2, IARS2, TEX10, GPCPD1, METTL14, MESD, ZBED8, ABCC10, DNMBP, SMYD2, MISO1, LUZP1, BTAF1, ANKRD31, IFT57, EI24, DHX36, PDHA1, RBFOX2, MBTPS2, TBC1D23, COPB1, SLC25A33, MRM1, C2CD5, IFT56, SF3B1, CA8, DHRS11, ZNF609, RBM47, LCLAT1, ZNF202, COG2, ARFGEF3, EXOSC9, CHAF1B, CHAMP1, PPP2R3B, METTL16, BTC, TRPC1, CCDC93, GFPT1, PVR, JAK1, MAN2B2, UFM1, SERBP1, SP100, BECN1, RLF, MELK, SNRK, RTL8C, ZNF737, SLK, TAB1, BLCAP, CHIC2, POMK, GIGYF2, SUPT20H, MRPL15, RPGR, CMTR2, OTUD3, GPR180, SAV1, P4HA1, ENPP1, ZDBF2, MAEA, DDX47, DENND10, MTR, PHC2, FDX1, SP140L, ZNF680, ARL14EP, CSTPP1, THAP1, TMA16, CEP20, KLHL5, PIAS1, MANBA, EBPL, VAMP4, DNAJC21, PSMA3, SMNDC1, ENPP5, JHY, TMEM14A, PRRC1, ZFAND4, ZNF527, SMARCB1, TRIM44, TIMM44, PSME3, PDIA4, ELK1, EPHX4, ZNF461, DNAH11, HIBADH, ARL5A, CKAP2L, PPM1G, FAN1, APMAP, WDR76, ZKSCAN3, XK, PKIG, PLK4, HMGCS1, TMEM117, HDAC10, FHIP2B, DCAKD, ALMS1, ZNF397, PPM1M, ZFP2, TMEM33, MTCH1, SRFBP1, ABHD10, COCH, NDUFAF1, ZNF430, CENPI, ZNF134, OTUD7A, PAIP2, SSBP2, BUB1, MRPS31, CARNMT1, MTM1, ALDH18A1, ZCRB1, DGUOK, UBE2V2, GXYLT1, FARSB, GBF1, NIPA2, SMC3, WASF3, GEMIN5, USF1, ZNF681, NHEJ1, HDHD2, FAM156A, UPF3B, AMACR, TCP11L1, HLCS, CARMIL1, STX7, CENPE, SAXO6, NKAP, PLEKHM3, HNRNPR, ALS2, PRMT9, CABIN1, CLINT1, KLHL20, ZC3H15, PRMT3, IL13RA1, STAM2, RDX, BTBD8, ZNF92, NARS2, NAA35, RFT1, UBR2, CCSER2, HDIP1, RYK, ZMYM4, MAP2K2, FBXO7, NOLC1, ARSG, GRPEL2, RAB1A, CDK12, FAM185A, TSLIG3C, ZNF830, CLIP1, GNPNAT1, DLD, DMRTA1, RALA, SNX10, YWHAB, UBA3, FAM220A, YKT6, NET1, ZC3H12C, ZNF879, CRLS1, FAM120C, HDAC8, KATNBL1, ZNF35, SYK, THRAP3, ZNF395, PTPN21, CTSO, OCRL, ANGEL2, FAABTP, DDX46, RBM22, ZNF66, USP40, LAS1L, IRAK1BP1, PHACTR2, IFNAR1, VPS36, ZNF431, PYROXD2, BIRC2, SEC23B, MTRF1L, ZNF85, H3C6, SPTLC2, C1GALT1C1, KIAA1586, ZNF350, TTPAL, WDR47, MAK16, NPL, LSM6, CDCA7L, SMIM12, NSMCE3, RNF180, ZYG11B, GMFB, RBM27, BET1, AUH, LYPLA1, PLEKHB2, NVL, RMC1, MSX1, TFE3, PPP2R3A, ZBTB40, RIC1, GOLM2, KBTBD6, MBIP, EMC2, L3MBTL2, ENOX2, ZNF695, HEYL, CLASP2, NUP205, STAMBP, RICTOR, ILDR1, PTBP3, POLR2E, ZNF136, SFT2D1, NBAS, TMEM38B, DBR1, FAM241B, TBCE, PLSCR1, TIMM22, ZBTB5, LUC7L3, PIP4P1, POLR2J3, PRKCI, NDUFS5, TMEM168, TPP2, NOL6, PPP2R5A, POMP, CFL2, PARP1, ZNF33A, TBCEL, CBR1, MTERF2, ACVR1C, ZNF770, MCM3, ZNF20, CFAP43, PANK3, TSLIG3B, HUS1, MYEF2, SLC35E2B, EMC4, ELOA, KNL1, SC5D, ZNF599, ORC5, CABCOCO1, RPUSD2, ELAC2, CRADD, YIPF4, TMEM14C, SEL1L, C1orf53, SMYD5, TMEM106C, KIF3A, CACTIN, YTHDC2, FARP2, DNA2, TTC27, APC, CHST10, KLHDC7A, RPS4X, TSG101, MORC4, C5orf15, CCDC126, SPDL1, BLOC1S2, CDKN2AIP, BRAF, KHDRBS1, ATF4, PLPP6, RPL24, SANBR, SAYSD1, ZNF43, TRNP1, WFS1, DTD1, EIF3M, GTF2E2, TCEANC, BRIX1, FERMT1, TMEM201, REV1, TMEM177, SCLY, DONSON, DLAT, DTWD2, MCU, DUSP7, ZNF724, NPC1, PHYH, SECISBP2, NUDT12, TTC21B, SLC25A14, RPAP1, PDCD5, SSR3, NEK4, ERMP1, NAF1, CEP120, CEP295, YWHAG, LGMN, PLGRKT, AGA, CCR3, NICN1, ABCF1, TRUB1, PHLPP1, MRPL17, NDUFB4, SLC25A4, GEN1, CYB5R3, C11orf65, SMU1, GOPC, RCOR3, COX18, H2AJ, DUSP12, ADAT1, RCBTB1, GCC2, LAP3, EFCAB14, PEBP4, PSMC3IP, DSCC1, DSN1, RPP14, TPRKB, EXOC2, TWF1, MANBAL, IVD, TERF1, GSR, PPP1R8, ISOC1, ZDHHC13, R3HCC1L, DDX21, AMFR, SH2D4A, TUBG2, TRMO, EPB41L5, LDOC1, ZNF275, AP3S2, PLA2G12A, COQ2, DYNC1LI1, MPHOSPH8, API5, STX6, MRPL35, DYNLRB1, SYBU, PYROXD1, ZNF543, ZNF181, GSTCD, RALGAPB, AKR1A1, CMC1, COPG2, SLC35B4, HPS3, E2F7, REXO1, RRAGB, NUP54, FBXW8, GTF2A2, LXN, ITPRIP, RBM5, KAT6A, ZNF675, SMURF1, EXOG, TGFBR2, PLPP1, SLC36A4, CD320, RPRD1A, PPARD, IPO8, ZNF630, ZNF749, RBM41, ZNF280C, SS18L2, SNRNP48, PABIR1, TRMT10C, PARP4, NT5DC1, RAB28, RLN1, TMEM67, CPEB4, GNAI3, AGBL2, SLC9B1, RTCB, SH3GL1, C1orf216, SECISBP2L, SERPINB6, ZDHHC5, PON2, COA1, ENDOD1, STK38L, CEP162, SGMS2, PARS2, NDC1, FANCC, SDAD1, TMEM128, BLTP1, MTMR3, HSPA6, NPTXR, NT5M, RRM1, METTL22, POLR3H, ERI3, SERPINB8, TMEM126A, KLHL9, C3orf52, ZNF445, PGS1, SETD6, CACUL1, UBE2D1, PGBD2, ARSD, RAVER2, NUB1, PKD2, RABGAP1, G2E3, RPL19, EIF1B, CDK8, PLPP5, MNAT1, ZNF324B, KLHL11, PTER, GALNT1, IL20RA, PRKAR2B, NDUFB6, RFC3, CCDC112, NEIL3, TFG, ZC3H8, MSRB2, SBF2, NARS1, SLC25A51, ARHGAP12, SLC41A2, ALG10B, MRPL45, PPA2, IMMP2L, MFSD6, MTX2, CHORDC1, ZFP62, TIMP1, CREG1, MAPKAP1, ZNF557, AVEN, ARSJ, RESF1, AP1M1, HTATIP2, PIP4P2, THUMPD2, RTRAF, SNX13, ZBTB33, CCDC7, FIP1L1, ZNF100, POLI, DYNC2I1, ABCC1, FRS2, TRMT2B, ZFP1, CPQ, TRIM27, MAGOHB, VCPKMT, FKBP1A, HOMER1, SDHAF4, CFAP69, ACVR2A, MICALL1, TASOR, CARS1, ARB2A, CFAP57, CDPF1, PRRG4, BPHL, EFCAB7, MORN4, SNX19, NEXMIF, KBTBD3, TASOR2, ZNF45, JUP, DHX15, PPP3CC, MON1B, TPX2, FAXC, UPRT, CRLF3, ELAVL1, AAR2, CDC16, RUFY1, MYO5B, TSEN15, ZBED1, CD59, RPL39, DNAJC10, SDHC, HERC4, CEP135, SLC25A16, CMTR1, RANGAP1, RBM43, RTL6, FH, TOMM34, HMGN2, INO80, SMUG1, MTOR, ATP6AP2, RFESD, INSIG2, TRIM14, LIN9, ITM2B, ZNF121, C1QTNF6, LMTK2, WDFY1, AGBL3, GOLGA7, USP33, FTCDNL1, HMGN4, CXorf38, HSF2, FLT1, CFAP70, RAB32, TCOF1, RSL24D1, LAMP2, CPOX, CHST7, DUSP23, AIFM1, HJURP, NXPE3, BLTP2, SIRT5, CRBN, BAIAP2L1, WASF2, TMEM222, MAP3K7, LETM2, SGSM3, RPL5, TCTN1, BTRC, PHKB, CCT8, CILK1, ZFP69, RLN2, CLN6, MINPP1, SYAP1, IFT81, DHX34, UBQLN2, PHF20, TRAPPC6B, KRR1, MKRN2, ASNSD1, RPS6, GLUD2, TMOD3, ZDHHC21, CTNNBL1, CCAR2, GCLM, SPATA4, TLCD5, TBC1D20, ABHD14B, ZNHIT6, UEVLD, SPG11, HPRT1, RAB39B, MIDN, MIPOL1, PRDM4, RTL8A, ADAM10, CCDC138, ME2, ZNF322, KNSTRN, OBI1, PSD4, ZNF354A, PLEKHA1, ACCS, RFK, EXT2
Column: supp_gr.228809.117_Supplemental_Table_S3.xlsx-Table_S3F-Unnamed_5
Caption: Supplemental Material

Paper: PMC5848610 (part 3 of 3)
